Paper: PMC6346237
Gene lists read by software from the paper's tables and supplementary files (Rummagene). Names were converted to human gene symbols, whatever the organism studied; row order is not kept.

Column: CAM4-8-289.nxml--Gene_name
Caption: The workflow of our study is illustrated in Figure **1**  Univariate Cox analysis for overall survival of 15 immune‐related genes in training setHLA‐DOAPSMD11ULBP1CCL19PLXNB3CHGACMTM8CSPG5FGF18OSTNPTNRETNGLP2RIL1RAPRORB
Genes (14): CCL19 CHGA CMTM8 CSPG5 FGF18 GLP2R IL1RAP OSTN PLXNB3 PSMD11 PTN RETN RORB ULBP1

Column: CAM4-8-289-s004.xlsx-GOappend1-Symbol
Caption: downloaded from the ImmPort database (https://immport.niaid.nih.gov),15 containing a total of 1534 immune‐related genes (Table **S2**)  Click here for additional data file
Genes (1004): ACKR1 ACKR3 ACVR1B ACVR1C ACVR2A ACVR2B ACVRL1 ADA2 ADCYAP1R1 ADIPOQ ADIPOR1 ADIPOR2 ADM ADM2 ADRB1 ADRB2 ADRM1 AGRP AGT AGTR1 AGTR2 AIMP1 AKT1 AKT2 AKT3 AMBN AMELX AMH AMHR2 ANGPT1 ANGPT4 ANGPTL1 ANGPTL2 ANGPTL3 ANGPTL4 ANGPTL5 ANGPTL6 ANGPTL7 AP3B1 APLN APLNR AR ARAF AREG ARTN AVP AVPR1A AVPR1B AVPR2 AZGP1 AZU1 B2M BCL10 BDNF BID BLNK BMP1 BMP10 BMP15 BMP2 BMP3 BMP4 BMP5 BMP6 BMP7 BMP8A BMP8B BMPR1A BMPR1B BMPR2 BRAF BRD8 BTC BTK C3 C3AR1 C5 C5AR1 C5AR2 CALCA CALCB CALCR CALCRL CALR CAMP CANX CARD11 CASP3 CAT CBL CBLB CBLC CCK CCL1 CCL11 CCL13 CCL14 CCL15 CCL16 CCL17 CCL18 CCL19 CCL2 CCL20 CCL21 CCL22 CCL23 CCL24 CCL25 CCL26 CCL27 CCL28 CCL3 CCL3L3 CCL4 CCL4L1 CCL5 CCL7 CCL8 CCN1 CCN2 CCR1 CCR10 CCR3 CCR4 CCR5 CCR6 CCR7 CCR8 CCR9 CCRL2 CD19 CD1A CD1B CD1C CD1D CD1E CD209 CD22 CD244 CD247 CD28 CD320 CD3D CD3E CD3G CD4 CD40 CD40LG CD48 CD70 CD72 CD74 CD79A CD79B CD81 CD8A CD8B CDC42 CDK4 CDNF CER1 CGA CGB2 CHGA CHGB CHP2 CHUK CIITA CKLF CLCF1 CLEC11A CLEC4M CMA1 CMKLR1 CMTM1 CMTM2 CMTM3 CMTM4 CMTM5 CMTM6 CMTM7 CMTM8 CNTF CNTFR CORT CR2 CREB1 CRH CRHR1 CRHR2 CRIM1 CRIPTO CRIPTO3 CRLF1 CRLF2 CRLF3 CSF1 CSF1R CSF2 CSF2RA CSF2RB CSF3 CSF3R CSH1 CSHL1 CSPG5 CTF1 CTLA4 CTSB CTSE CTSG CTSL CTSS CX3CL1 CX3CR1 CXCL1 CXCL10 CXCL11 CXCL12 CXCL13 CXCL14 CXCL16 CXCL17 CXCL2 CXCL3 CXCL5 CXCL6 CXCL8 CXCL9 CXCR2 CXCR3 CXCR4 CXCR5 CXCR6 CYSLTR1 CYSLTR2 DEFA1 DEFA3 DEFA5 DEFB1 DEFB104A DKK1 EBI3 ECPAS EDN1 EDN2 EDN3 EDNRA EDNRB EGF EGFR ENG EPGN EPO EPOR ERAP1 ERAP2 EREG ESM1 ESR1 ESR2 ESRRA ESRRB ESRRG FAM3B FAM3C FAM3D FAS FASLG FCER1G FCGR2B FCGR3A FCGR3B FCGRT FGF1 FGF10 FGF11 FGF12 FGF13 FGF14 FGF16 FGF17 FGF18 FGF19 FGF2 FGF20 FGF21 FGF22 FGF23 FGF3 FGF4 FGF5 FGF6 FGF7 FGF8 FGF9 FGFR1 FGFR2 FGFR3 FGFR4 FGFRL1 FIGNL2 FLT1 FLT3 FLT3LG FLT4 FOS FPR1 FPR2 FSHB FSHR FYN GAL GALP GALR2 GALR3 GAST GCG GCGR GDF1 GDF10 GDF11 GDF15 GDF2 GDF3 GDF5 GDF6 GDF7 GDF9 GDNF GH1 GH2 GHR GHRH GHRHR GHRL GHSR GIP GIPR GKN1 GLP1R GLP2R GMFB GMFG GNRH1 GNRH2 GNRHR GPER1 GPHA2 GPHB5 GPI GPR17 GPR32 GPR33 GRAP2 GRB2 GREM1 GREM2 GRN GRP GSK3B GUCA2A GZMB HAMP HBEGF HCST HDGF HDGFL3 HFE HGF HLA-A HLA-B HLA-C HLA-DMA HLA-DMB HLA-DOA HLA-DOB HLA-DPA1 HLA-DPB1 HLA-DQA1 HLA-DQA2 HLA-DQB1 HLA-DRA HLA-DRB1 HLA-DRB3 HLA-DRB4 HLA-DRB5 HLA-E HLA-F HLA-G HNF4A HNF4G HRAS HSP90AA1 HSP90AB1 HSPA1B HSPA1L HSPA2 HSPA4 HSPA5 HSPA6 HSPA8 HTN3 HTR3A HTR3B HTR3C HTR3D HTR3E IAPP ICAM1 ICAM2 ICOS IFI30 IFITM1 IFNA10 IFNA13 IFNA14 IFNA16 IFNA17 IFNA2 IFNA21 IFNA4 IFNA5 IFNA6 IFNA7 IFNA8 IFNAR1 IFNAR2 IFNB1 IFNE IFNG IFNGR1 IFNGR2 IFNK IFNL1 IFNL2 IFNL3 IFNLR1 IFNW1 IGF1 IGF1R IGF2 IGF2R IKBKB IKBKG IL10 IL10RA IL10RB IL11 IL11RA IL12A IL12B IL12RB1 IL12RB2 IL13 IL13RA1 IL13RA2 IL15 IL15RA IL16 IL17A IL17B IL17C IL17D IL17F IL17RA IL17RB IL17RC IL17RD IL17RE IL18 IL18R1 IL18RAP IL19 IL1A IL1B IL1R1 IL1R2 IL1RAP IL1RN IL2 IL20 IL20RA IL20RB IL21 IL21R IL22 IL22RA1 IL22RA2 IL23A IL23R IL24 IL25 IL26 IL27 IL27RA IL2RA IL2RB IL2RG IL3 IL31 IL31RA IL32 IL33 IL33R IL34 IL36A IL36B IL36G IL36R IL36RN IL37 IL38 IL3RA IL4 IL4R IL5 IL5RA IL6 IL6R IL6ST IL7 IL7R IL9 IL9R INHA INHBA INHBB INHBC INHBE INPP5D INS INSL3 INSL4 INSL5 INSL6 INSR ITGAL ITGB2 ITK JAG1 JAG2 JUN KDR KIR2DL1 KIR2DL2 KIR2DL3 KIR2DL4 KIR2DL5A KIR2DS1 KIR2DS3 KIR2DS4 KIR2DS5 KIR3DL1 KIR3DL2 KIR3DL3 KITLG KL KLRC1 KLRC2 KLRC3 KLRC4 KLRD1 KLRK1 KRAS LACRT LAT LCK LCP2 LECT2 LEFTY1 LEFTY2 LEP LEPR LGMN LGR4 LGR5 LGR6 LHB LHCGR LIF LIFR LILRB3 LRSAM1 LTA LTB LTB4R LTB4R2 LTBP1 LTBP2 LTBP3 LTBP4 LTBR LYN MALT1 MANF MAP2K1 MAP2K2 MAP3K14 MAP3K8 MAPK1 MAPK3 MC1R MC2R MC3R MC4R MCHR1 MCHR2 MDK MET MIA MICA MICB MIF MLN MLNR MPL MR1 MSTN MTNR1A MTNR1B MYDGF NAMPT NCK1 NCK2 NCR1 NCR2 NCR3 NDP NENF NFAT5 NFATC1 NFATC2 NFATC3 NFATC4 NFKB1 NFKBIA NFKBIB NFKBIE NFYA NFYB NFYC NGF NGFR NMB NMBR NODAL NPFF NPPA NPPB NPPC NPR1 NPR3 NPY NR0B1 NR0B2 NR1D1 NR1D2 NR1H2 NR1H3 NR1H4 NR1I2 NR1I3 NR2C1 NR2C2 NR2E1 NR2E3 NR2F1 NR2F2 NR2F6 NR3C1 NR3C2 NR4A1 NR4A2 NR4A3 NR5A1 NR5A2 NR6A1 NRAS NRG1 NRG2 NRG3 NRG4 NRP1 NRP2 NRTN NTF3 NTF4 NTS NUDT6 OGFR OGN OPRD1 OPRK1 OPRL1 OPRM1 OSGIN1 OSM OSMR OSTN OXT OXTR PAK1 PAK2 PAK3 PAK4 PAK5 PAK6 PDCD1 PDGFA PDGFB PDGFC PDGFD PDGFRA PDGFRB PDGFRL PDIA2 PDIA3 PDK1 PDYN PENK PF4 PF4V1 PGF PGR PGRMC2 PIK3CA PIK3CB PIK3CD PIK3CG PIK3R1 PIK3R2 PIK3R3 PIK3R5 PLAU PLAUR PLCG1 PLCG2 PLXNA1 PLXNA2 PLXNA3 PLXNA4 PLXNB1 PLXNB2 PLXNB3 PLXNC1 PLXND1 PMCH PNOC POMC PPARA PPARD PPARG PPBP PPP3CA PPP3CB PPP3CC PPP3R1 PPP3R2 PPY PRF1 PRKCA PRKCB PRKCG PRKCQ PRL PRLH PRLHR PRLR PROCR PROK1 PROK2 PSMB8 PSMC1 PSMC2 PSMC3 PSMC4 PSMC5 PSMC6 PSMD1 PSMD10 PSMD11 PSMD13 PSMD14 PSMD2 PSMD3 PSMD4 PSMD5 PSMD6 PSMD7 PSMD8 PSME1 PSME2 PSME3 PSPN PTAFR PTGDR PTGDR2 PTGDS PTGER1 PTGER2 PTGER3 PTGER4 PTGFR PTH PTH1R PTH2 PTH2R PTHLH PTK2B PTN PTPN11 PTPN6 PTPRC PYY QRFP RABEP1 RABEP2 RAC1 RAC2 RAC3 RAET1E RAET1G RAET1L RAF1 RARA RARB RARG RASGRP1 RASGRP3 REG1A RELA RELB RETN RETNLB RFX5 RFXANK RFXAP RHOA RLN1 RLN2 RLN3 RNASE2 ROBO1 ROBO2 ROBO3 RORA RORB RORC RXFP1 RXFP2 RXFP3 RXRA RXRB RXRG S100A6 S1PR1 S1PR2 SAA1 SBDS SCG2 SCGB3A1 SCT SCTR SDC1 SDC2 SDC3 SDC4 SECTM1 SEMA3A SEMA3B SEMA3C SEMA3D SEMA3E SEMA3F SEMA3G SEMA4A SEMA4B SEMA4C SEMA4D SEMA4F SEMA4G SEMA5A SEMA5B SEMA6A SEMA6B SEMA6C SEMA6D SEMA7A SH2D1A SH2D1B SH3BP2 SHC1 SHC2 SHC3 SHC4 SLC10A2 SLIT1 SLIT2 SLURP1 SORT1 SOS1 SOS2 SPP1 SST SSTR1 SSTR2 SSTR5 STC1 STC2 SYK TAC1 TACR1 TAP1 TAP2 TAPBP TAPBPL TEC TEK TG TGFA TGFB1 TGFB2 TGFB3 TGFBR1 TGFBR2 TGFBR3 THBS1 THPO THRA THRB TIE1 TNC TNF TNFRSF10A TNFRSF10B TNFRSF10C TNFRSF10D TNFRSF11A TNFRSF11B TNFRSF12A TNFRSF13B TNFRSF13C TNFRSF14 TNFRSF17 TNFRSF18 TNFRSF19 TNFRSF1A TNFRSF1B TNFRSF21 TNFRSF25 TNFRSF4 TNFRSF6B TNFRSF8 TNFRSF9 TNFSF10 TNFSF11 TNFSF12 TNFSF13 TNFSF13B TNFSF14 TNFSF15 TNFSF18 TNFSF4 TNFSF8 TNFSF9 TOR2A TRH TRHR TRPC4AP TSHB TSHR TSLP TUBB3 TXLNA TYMP TYROBP UBR1 UBXN1 UCN UCN2 UCN3 ULBP1 ULBP2 ULBP3 UTS2 UTS2B VAV1 VAV2 VAV3 VDR VEGFA VEGFB VEGFC VEGFD VGF VIP VIPR1 VIPR2 XCL1 XCL2 XCR1 ZAP70
